Paper: PMC11697256
Gene lists read by software from the paper's tables and supplementary files (Rummagene). Names were converted to human gene symbols, whatever the organism studied; row order is not kept.

Column: 41467_2024_55057_MOESM3_ESM.xlsx-Sheet1-gene
Genes (410): AASDHPPT, ABCC1, ABCG1, ABHD16A, ABHD5, ABL1, ACACA, ACAT1, ACAT2, ACSF2, ACTMAP, AFTPH, AGO2, AGPAT4, AIP, AKAP13, AKT2, AKT3, ALAD, ALDH1B1, ALDH6A1, ALDOA, AMOTL2, ANAPC2, ANKFY1, ANKHD1, ANKRD54, ANLN, AP3M1, AP5B1, APIP, APPL1, ARAP1, ARHGAP29, ARL15, ARMC5, ATAD2B, ATF2, ATM, ATP2A2, ATP5MF, ATP6V1A, ATRIP, BACC1, BAZ1A, BAZ1B, BCAS2, BCAT1, BCOR, BDH1, BLM, BLOC1S3, BMP2K, BOD1L1, BRCA2, C11orf68, C2orf69, C9orf78, CAND1, CARMIL1, CAT, CCDC51, CCDC86, CCNH, CCNQ, CDC16, CDC5L, CDK4, CEBPZ, CENPE, CENPF, CFL2, CHD1L, CHRAC1, CLCN6, CLIC1, CNOT1, CNOT11, COLGALT1, COPA, COPB1, COPS6, CPSF3, CRLF3, CTH, CTNND1, CTR9, DCAF1, DDB1, DDX25, DDX3X, DDX42, DDX49, DDX54, DDX55, DENND4C, DENND6A, DEPDC5, DGUOK, DHRS11, DHRS7B, DHX29, DHX37, DICER1, DIP2A, DIS3L, DNAAF5, DNAJC1, DNAJC13, DNMBP, DOK1, DPH6, DPYSL5, DUS1L, DUS2, DUSP11, DYNC1LI1, DYNLL2, ECD, EDARADD, EEF1AKMT2, EEF2K, EHD4, EIF1B, EIF4G3, EIF5, ELP1, EMILIN3, EML4, EPB41L2, EPG5, EPHX2, ESCO1, ESCO2, ETF1, ETV6, EXOC8, EXOSC10, EXOSC5, FAM120B, FANCG, FBH1, FBXO11, FBXO21, FDFT1, FERRY3, FLOT1, FN3KRP, FZD8, GAMT, GCAT, GCC2, GCLC, GEMIN6, GSTO1, GTF3C1, GTF3C2, HADHA, HARS2, HEATR5B, HEATR6, HMGCS1, HNRNPD, HSD17B10, HSD17B7, HSP90AA1, HSPA2, HUWE1, ICE1, IFRD1, INTS1, INTS14, INTS15, INTS3, IRF2BP1, JPH1, KANSL1, KBTBD6, KDM4C, KHNYN, KIF2C, LAMTOR2, LDLR, LIG4, LIMA1, LONP1, LPIN1, LRSAM1, LZTR1, MACF1, MAD2L1BP, MAP2K1, MAP2K3, MAP4K3, MAPK3, MAT2B, MCOLN2, MED4, MED9, METAP2, MFAP3, MISO1, MKLN1, MOB4, MOCS3, MRE11, MRPL24, MRPS31, MT-ATP8, MTMR10, MTMR2, MYBBP1A, MYNN, MYO1C, NAIF1, NARF, NCOA1, NCOA4, NDOR1, NEK9, NEURL4, NFATC3, NISCH, NIT1, NIT2, NMRK1, NMT2, NPC1, NR2C2AP, NRBF2, NSF, NSUN2, NT5C2, NT5DC1, NUBP2, NUDT16L1, NUP188, NUP54, OGT, ORC1, OSBPL11, OSGEP, OSTF1, PAK1IP1, PALD1, PALS1, PARK7, PC, PDCD11, PDLIM1, PDS5A, PEX12, PGM2, PHAX, PHF3, PHRF1, PIAS4, PIK3CG, PITPNB, PJA1, PLEKHF1, PNN, POLD1, POLE2, POLM, POLR1A, POLR2B, POM121, PPME1, PPP1R12B, PPP1R12C, PRKCQ, PRKDC, PRMT5, PSMD14, PSMD9, PTDSS1, PTRH1, PUM3, PWWP2B, PYGB, QARS1, RAB29, RAB2B, RAB37, RABEP2, RACGAP1, RALGAPA1, RANBP2, RANBP3, RB1CC1, RBM14, RECQL5, RELCH, RHOT1, RINT1, RNF138, RNF149, RO60, RPL10A, RPLP1, RPUSD2, RRAGA, RRAGC, SAMD9, SARS1, SARS2, SASH1, SCRIB, SEC13, SEC14L1, SEL1L, SERGEF, SETD6, SIL1, SIRT7, SKIC3, SLC15A4, SLC25A13, SLC35H1, SMAD4, SMARCC1, SMC1A, SMG5, SMG9, SNAPC4, SNRNP200, SNW1, SOD1, SPECC1, SPECC1L, SPR, SRRT, SRXN1, STEAP3, STK3, STK39, STRADA, STT3A, SUPT5H, TANGO6, TARS3, TASOR, TBC1D13, TDP1, TDRD7, TESC, TFAP2A, THOC2, THOP1, THUMPD1, TIGAR, TIMCC, TIMELESS, TLN1, TMCO6, TMEM192, TMEM259, TP53, TPMT, TRDMT1, TREX1, TRIM33, TRMT1, TRMT13, TRMU, TYW5, UBA6, UBALD2, UBE2O, UBL7, UBN2, UBR2, UIMC1, UMPS, URB2, USP15, USP54, UTRN, VCP, VIRMA, VPS51, VWA8, WASHC5, WBP4, WDR1, WDR33, WDR47, WDR74, XPO4, XPO5, XPO6, XPO7, XPOT, XRCC3, YES1, ZBED8, ZBTB18, ZC3H7A, ZNF174, ZNF3, ZNF318, ZNF354A, ZNF48, ZNF503, ZNF592, ZNF627, ZNF761, ZNF771, ZWILCH
